Paper: PMC6877412
Source: Rummagene, which extracts columns of genes from supplementary tables. Genes are given as human symbols even where the study used another organism, and not in the table's order.

Column: ott-12-9999.nxml--SNP
Caption: those in NR3C1 in 7.5%, and those in SPEN in 5% of the patients (**Table 2**)  SNPs In 40 Newly Diagnosed PatientsCRBNATMFAT4FAM46CRB1NR3C1SPEN
Genes (7): ATM CRBN FAT4 NR3C1 RB1 SPEN TENT5C
